Paper: PMC11035120
Gene lists read by software from the paper's tables and supplementary files (Rummagene). Names were converted to human gene symbols, whatever the organism studied; row order is not kept.

Column: 41390_2023_2960_MOESM1_ESM.pdf-0-Gene
Genes (5): CCL25, CD14, CLDN18, FCGR1A, MUC6
